Gene lists read by software from the paper's tables and supplementary files (Rummagene). Names were converted to human gene symbols, whatever the organism studied; row order is not kept.

Genes (23): ABCC3, SLC6A8, SLC1A5, SLC19A1, ABCC8, SLC29A1, SLC1A2, SLC16A4, ABCG2, SLC44A1, SLC7A11, SLC44A2, SLC38A3, ABCC4, SLC27A1, SLC16A3, ABCC1, ABCB1, SLC29A4, SLC22A8, ABCA8, SLC16A2, BRD2
Column: 11095_2022_Article_3193.nxml--Unnamed_0

Paper: PMC9246989
